Paper: PMC12323001
Source: Rummagene, which extracts columns of genes from supplementary tables. Genes are given as human symbols even where the study used another organism, and not in the table's order.

Column: pr5c00089_si_001.pdf-22-SDS-PAGE; pr5c00089_si_001.pdf-22-OSP
Genes (39): ACTN1, COTL1, CFL1, ACTA1, DCD, ARHGAP1, CA1, ALDOA, CTSG, A2M, ACTBL2, CLIC1, CALR, CCT2, APOE, APOA1, CDC42, APOB, CA2, CORO1B, ARHGDIB, CD9, BIN2, ARPC2, DSP, ARF3, CAVIN2, CORO1A, CAP1, ALB, C3, ACTG1, CLU, ACTR2, ARPC1B, CORO1C, ACTB, CAPZA1, ACTR3

Column: pr5c00089_si_001.pdf-22-MB
Genes (38): A2M, BIN2, ALDOA, ACTR3, APOA1, CALR, ARPC1B, CD9, CCT2, CDC42, ARHGDIB, ACTN1, ACTB, ACTR2, CAPZA1, ARF3, CFL1, C3, ACTG1, CORO1B, ACTA1, ACTBL2, ARHGAP1, CTSG, CLU, ALB, CAVIN2, COTL1, CA2, CLIC1, APOB, DCD, DSP, CORO1A, CA1, CORO1C, CAP1, APOE

Column: pr5c00089_si_001.pdf-23-EHD3
Genes (43): ITGB3, GPI, KRT14, FN1, HBB, HSPA8, KRT16, FLNA, HRG, HSP90AB1, GDI1, ILK, FGB, FGG, HSPA5, FGA, GSN, GP5, HSP90B1, F5, GSTO1, ITGA2B, KRT2, F13A1, FBLN1, ELANE, GAPDH, HBA1, HSP90AA1, KRT5, FLG2, KRT33B, KRT10, KRT1, GP1BA, HRNR, HSPA1A, KRT6A, ENO1, KRT9, G6PD, FERMT3, GP1BB

Column: pr5c00089_si_001.pdf-23-EHD3_1; pr5c00089_si_001.pdf-23-EHD3_2
Genes (42): G6PD, GAPDH, F5, KRT2, KRT1, FERMT3, HRG, KRT5, FN1, KRT6A, FGG, GSN, ITGB3, GP1BA, KRT16, KRT14, HSPA5, ILK, F13A1, GP5, HSP90AA1, KRT10, HSPA8, GPI, HBA1, HBB, ENO1, KRT33B, HSPA1A, FGB, FLNA, GP1BB, ITGA2B, GSTO1, FGA, FLG2, FBLN1, KRT9, ELANE, HSP90B1, GDI1, HRNR

Column: pr5c00089_si_001.pdf-24-LIMS1
Genes (41): TTR, TUBB, PKM, PPIB, SERPINB1, TF, TLN1, RAC2, TAGLN2, MSN, NAP1L1, PRDX6, PLEK, PLG, PARVB, PDIA6, THBS1, S100A9, SEPTIN7, PFN1, STOM, LTBP1, PGK1, TPM4, TALDO1, PDIA3, SERPINA1, RAB10, PPIA, TPI1, RAP1B, MYH9, SRC, MMRN1, TUBA1B, MYL6, PFKP, S100A8, RSU1, TUBA4A, PROS1

Column: pr5c00089_si_001.pdf-24-LIMS1_1; pr5c00089_si_001.pdf-24-LIMS1_2
Genes (42): RAP1B, LTBP1, THBS1, S100A9, SERPINA1, S100A8, MSN, PLEK, PLG, MYL6, PPIA, RAB10, TPM4, TPI1, STOM, PPIB, TALDO1, RSU1, PDIA3, TF, SRC, PFN1, PGK1, PRDX6, PKM, NAP1L1, TTR, RAC2, TUBA1B, PDIA6, TUBB, SERPINB1, MYL12B, PARVB, MYL9, TAGLN2, MYH9, MMRN1, TUBA4A, PFKP, PROS1, TLN1

Column: pr5c00089_si_001.pdf-25-C6
Genes (32): DEFA1, GC, ECM1, CFP, F10, HPX, IGFALS, CFH, FLG, CD151, C8B, CD14, F9, HABP2, CFB, HPR, FCN3, CP, HP, F2, C9, FCN2, CPN1, C8A, COMP, CD79A, CD5L, CPN2, C7, C8G, CLEC3B, CPB2

Column: pr5c00089_si_001.pdf-25-C6_1
Genes (31): C8G, CD79A, CD151, FCN3, FCN2, COMP, CD14, C9, HPR, GC, CPN1, CP, CD5L, C8A, IGFALS, CFP, DEFA1, CFH, CLEC3B, ECM1, F2, CPN2, CPB2, HABP2, F9, HP, F10, HPX, C8B, C7, CFB

Column: pr5c00089_si_001.pdf-25-C6_2
Genes (30): F9, F10, F2, CP, FCN3, CD79A, CPB2, C7, CPN2, COMP, HABP2, CD14, CFH, C9, C8A, CPN1, CFB, CD151, CD5L, CFP, HP, ECM1, HPR, HPX, C8G, CLEC3B, IGFALS, GC, DEFA1, C8B

Column: pr5c00089_si_001.pdf-26-IGHV3-74
Genes (32): KRT17, KRT28, KRT6B, LCAT, LRG1, IGLL1, ITIH1, KRT71, KNG1, KRT86, ITIH3, KRT85, LUM, KRT7, KRT35, LPA, LBP, KRT80, KRT82, JUP, KRT34, JCHAIN, KRTAP11-1, KRT36, ITIH2, CD40LG, KPRP, IGK, ITIH4, KRT31, KLKB1, MAN1A1

Column: pr5c00089_si_001.pdf-26-IGHV3-74_1
Genes (30): LBP, LCAT, MAN1A1, ITIH2, KRT7, ITIH3, LRG1, IGK, JUP, KRT85, KNG1, LPA, KRT86, KLKB1, ITIH1, KRT71, KRT31, KPRP, KRT34, ITIH4, KRT36, KRT82, JCHAIN, CD40LG, IGLL1, KRT80, KRT17, KRT6B, LUM, KRT83

Column: pr5c00089_si_001.pdf-26-IGHV3-74_2
Genes (27): MAN1A1, KPRP, LPA, KLKB1, KRT80, ITIH1, JCHAIN, LUM, LRG1, CD40LG, LCAT, KRT17, IGK, KRT34, LBP, KRT35, KRT7, ITIH2, IGLL1, KRT83, KRT6A, ITIH4, KNG1, KRT86, KRT71, JUP, ITIH3

Column: pr5c00089_si_001.pdf-27-MASP1
Genes (21): PON3, SERPINB3, SERPINC1, SHBG, PZP, SERPINA3, PGLYRP2, SERPINA6, SERPIND1, RAB11A, ORM2, PRG4, SERPINF1, PON1, SAA4, SELENOP, SERPINF2, SERPINA10, TUBB4B, SERPINA4, SERPING1

Column: pr5c00089_si_001.pdf-27-MASP1_1
Genes (23): S100A7, SERPINA4, ORM2, SERPINB3, SERPINA10, SERPIND1, RAB11A, PON1, SELENOP, TUBB4B, SERPINA3, TUBA4B, SERPINF1, SAA4, SHBG, PRG4, PGLYRP2, SERPINA6, PON3, SERPINF2, PZP, SERPINC1, SERPING1

Column: pr5c00089_si_001.pdf-27-MASP1_2
Genes (21): TUBA4B, RAB11A, SERPIND1, PON3, SAA4, PRG4, PZP, SERPINA10, SERPINA3, PGLYRP2, SERPINF1, SERPINF2, SERPINA6, SHBG, SERPINA4, SERPING1, SERPINB3, TUBB4B, SELENOP, SERPINC1, PON1
